Gene lists read by software from the paper's tables and supplementary files (Rummagene). Names were converted to human gene symbols, whatever the organism studied; row order is not kept.

Genes (15): APC, ATRX, BRAF, FAT1, FBXW7, FLT4, KDR, LRP1B, MTOR, PIK3CA, RIF1, RNF43, SMAD3, TCF7L2, TP53
Column: v1.xml-Table_1-Unnamed_0

Paper: PMC10436779
